Source: Rummagene, which extracts columns of genes from supplementary tables. Genes are given as human symbols even where the study used another organism, and not in the table's order.

Genes (6): GAPDH IFNB1 IL10 IL18 IL1B IL6
Column: mmc9.xlsx-Table_S3-Table_S3_Primer_sequences_used_for_quantitative_real-time_polymerase_chain_reaction

Paper: PMC13814634
